Gene lists read by software from the paper's tables and supplementary files (Rummagene). Names were converted to human gene symbols, whatever the organism studied; row order is not kept.

Genes (2452): MAFB FAM216A ERBB3 EPHX1 CHDH SPTY2D1 MAP1LC3A WDR41 CHD1L ARNT PJA2 ADRA2A CAPS MED8 APBA3 ADAMTS6 ZNF766 TCEAL9 SLC16A4 JKAMP SAV1 CYCS AUP1 TERF1 IFIT3 ITSN2 ARMC5 ITGB3BP CMTM3 BCLAF3 DUSP23 KYAT3 SYVN1 AHCYL1 P4HB KLHL12 NAA35 SGO1 CXCR4 NOAZFP GNA15 BIRC2 STAM TARBP1 CATSPER2 ARHGEF16 CEP78 TMCO1 GASK1B LMO4 CHRNA5 MX2 VPS37B FERMT2 DPYSL2 DUSP16 SAT1 LXN DENND2B PTPRE ZDHHC24 HPF1 NOX1 NIFK ARG2 DNAJC25 KLHL35 PHLDB1 WDR48 SEC13 TADA1 FYN MASTL RAB26 TSPAN17 CTDSPL2 OIP5 UBE2E2 TCEAL3 ATG4B NPRL3 NFKBIA ESPL1 NUSAP1 GPATCH2 NINJ1 PTRH1 RNF5 SIGMAR1 TRUB1 DHX33 ZFP62 UQCC4 COPRS ABCA1 PDIA6 CRYZ PPIA RPS6KA3 THEM6 CDCA7 RINT1 DRG1 SEC23A POGK GNPDA1 ETFDH WDR45 COG1 KGD4 CCS AFTPH TRAPPC13 HNRNPA2B1 RRBP1 ZNF200 FRAS1 THAP1 GULP1 DNAJB9 GTF3C1 SORBS3 RIOX2 ZFAND2A NME4 PABPC1 HMBOX1 CD79B AFF1 ARL8B TXNDC5 MTF1 LIMCH1 CGNL1 MRPS17 PSMD1 NIBAN2 SLC9D1 ESD MBTPS1 MCTP1 SPRED1 HLA-B ZNRF3 SERTAD2 SLC25A23 TFDP1 REEP6 SLC30A1 INTS12 ZNF503 CAVIN1 IFI44L NDEL1 NUP153 AZGP1 ARMCX3 LYN DTWD2 PFKFB3 PTGES MLX FBXO34 TDG SNAP23 RRAGA CTDP1 MAPKAPK5 PRR15L ITCH BTF3L4 SLC35E1 GRHPR TIMM17A GJB2 AFAP1 STX5 CTSO UBD PI3 RHBDD1 JARID2 DSTN DHX58 HKDC1 FCGR2A BAIAP2L1 DOK4 MC1R ABRACL NPTN LIF RIGI AIDA CMSS1 AKAP1 HMBS PTGES2 LGALSL NHLRC3 IL6ST SIX5 MTHFR CHMP2B CCL20 FICD ANKRD22 HNMT GALNT11 IAH1 KIF4A AHCYL2 PPA2 HOXB7 RPF2 NQO2 IRF2BP2 PLXNB1 NACC2 SUN2 IDH3G RCN2 SDC1 CEBPA SPR WDR35 CTSZ NFXL1 THYN1 EHHADH MRPL2 CHIC2 PFN2 PMPCA POC5 QRSL1 TMEM109 DERL2 HADH RALGPS1 ACOT7 PSME2 CBX6 TUBB2B PPRC1 CAV2 SLC2A6 NFE2L3 TMPRSS2 ARHGEF17 ARL2 EPHB6 SLC25A11 COL16A1 RABAC1 MTREX C7orf25 AJUBA IFITM2 FAM110C GEM CGN MTG1 RAPGEF3 TNFSF10 MMP7 KTI12 NDUFA2 MYG1 EPOP ACVR2A MTFR1 PPP4R3A ST6GALNAC4 C1orf21 MEIS3 PPIB RPS18 TRNP1 PCGF1 AGR3 DUSP3 PLIN3 INTS7 TMEM132A SARAF ATG3 SORT1 DPH3 MYDGF PPM1K TMEM144 ENC1 SLC1A4 DUSP6 SPRY4 CCDC59 MT1E OR2T6 SAP30L ZNF250 GPER1 KIF2C PLAAT3 SESTD1 TGIF2 ABCB10 DENND6A SLX9 ARCN1 HSPA9 KLHL5 GABARAPL2 ACO2 TBC1D9 DCUN1D3 DEPTOR TCEA3 ERAP2 GOLPH3L CALU ARL1 XBP1 PELO XPO7 BARD1 ALDH5A1 MUTYH NFIL3 FAM135A BRD3OS SRD5A1 PROS1 CNIH4 GOSR2 HOXC13 CFDP1 TMEM79 CCDC32 EBNA1BP2 RBM17 OGFOD1 SLC25A24 ATXN2L PITPNA SLC7A11 S100A4 SLC40A1 ZNF827 RCN1 SLC25A37 TMF1 MORF4L2 SSR2 SPAG4 PLAUR RRP9 EPS8 CD47 LAMC2 WRN FAM81B DDX59 AK3 CBX8 SCD TAP1 IFIH1 VHL SNX5 CRLF1 NUBP1 AKR7A2 SF3B5 RGR ADAMTSL4 AP3S1 PCMTD1 CFH SLC39A14 BMAL1 TMPRSS12 IFI6 PKP2 PWWP2B NCOA7 HELZ2 ID2 HPGD ST3GAL4 PTPN1 ZBTB49 SLC6A9 ISG20 SLC45A3 PAAF1 LYPLAL1 RAB27B ARHGAP23 FASN OVOL1 SPC25 ZIC2 NFKB1 CYP1B1 NIPSNAP1 COG3 CAMK2G EIF2B2 SPIDR OSCP1 LTBP3 LRRC31 WWP1 GSK3B ACSL5 ADCY3 MCM2 PDZK1IP1 BBS2 RABGEF1 NDRG3 PARPBP FHL3 SLC2A12 ATG4C EIF3F CDC6 SEC16A PCF11 RARA NMUR2 PISD HBEGF VWA1 IMPA2 RHOB ABHD15 TBC1D8 NAMPT TSFM LIG1 NDUFAF2 FAM81A FAN1 ABCB9 TEX264 TPD52 CFAP97 HK1 ACAT1 BCL9L NECAP2 C12orf75 TMEM106B ARB2A RAE1 TICAM1 MIS18BP1 TDP2 ALDH3B1 SPIRE1 PLAAT4 SEPHS1 ONECUT2 JUNB C1orf122 SUMO3 KLF10 RAD23B HEATR5B DHRS9 PEX11B PC ZBTB4 REG4 ITPKC LDLR ICA1 GRAMD1B GNG5 ZG16B MATK BRD2 PLAA SSH3 SEC61A1 PATL1 HLA-E ZFP90 HSPA5 TIMP2 SRRT RRM2 SLC1A1 IRF2BPL SEC61G ELOC KANK2 CHAF1B SFN COMMD4 DYRK2 PYCR1 SH3GLB1 NRBF2 SLC8B1 SMS PGM3 GBP1 SDF2L1 CXCL2 UPP1 ARFGAP3 UFM1 DESI1 RBM18 MOSPD1 FLRT3 COL18A1 EPHA10 GPN2 KCNMB2 SLC41A2 TK1 PRC1 ADSS1 SPCS3 SHMT1 FBXO16 GBP4 CYP2S1 ERLEC1 GNA13 LANCL1 AEN ZNF32 FKBP14 DENND5B HSPA1A EPSTI1 NECAP1 NAGPA PRPSAP2 ID1 RNF41 LMNA RARRES1 F11R TGIF1 INIP TPD52L2 AKNA INPP1 VPS50 CNMD TNFRSF1A JMY NIBAN1 TMPO RHOT1 SLC50A1 SEC23B CCNT1 CCDC121 P4HA2 ATP7B UCHL5 MPI PSMG1 PLEKHB1 UNC119 RFC4 XDH B4GALT5 RGS16 FGFR4 DUS3L BRSK1 PPP1R1B RBX1 DERA STARD5 LPAR6 ZBTB22 TIPIN ATP5MC1 AUTS2 IER3 FKBP1A BTBD16 PJA1 EPHB4 ALDH3A2 HLA-DMB PXMP2 TOR2A STT3B DBI RASD1 PLEKHA1 SLC14A1 NOLC1 ALG2 CDK4 FUT2 SPINDOC FAM3C DIXDC1 ASS1 KIF18A DUSP5 SERPINB8 HOXB5 PVR CDKN1B SHROOM3 BIRC3 SPNS1 PDIA4 LCN2 TCFL5 NOCT PDGFC MTAP PBX3 TAGLN3 VCP RXRA SLC24A1 SPATA2 ATP6V1B1 HDGF LURAP1L DDX56 ASNSD1 MFAP3 TCP1 ACAD10 CXCL16 GABARAPL1 RASSF9 DHRS11 LONRF2 RAB40B LRRC49 APBB3 LPIN2 TNF TUBB2A TBC1D15 EDEM1 UGGT2 TRIM4 ELK1 FHIP2B PPFIBP2 CNTNAP2 IDS TLE4 PREB MRPL27 FOXC1 CD2BP2 ACCS UBC KDELR1 SHMT2 PABPC1L ATG7 ST3GAL2 GPBP1 GJB3 CCL5 CSRNP1 POLR3C NEK6 PNKD DDAH1 ZNF185 RALY SNORC RPA3 STMN1 ICAM1 SOD2 EGR2 COQ8A SRM BEND7 LYAR CPOX MMD CARS1 SETD3 TBL2 PGAP2 IFITM3 SNRNP27 UTRN EPHA2 ATPAF1 MAOA TGFBI IFIT2 ZYX SDHAF3 SNRPB2 HEXB SLC7A2 COPG1 JUN NR2F1 FAM43A IQCB1 IMPA1 SRPK2 UBE2T SEMA3A MBNL1 KDM6B NDST2 STK17B SPHK2 GSE1 PSMD14 DKK1 RHOU SIRAL1 TMED9 CINP PRNP BLOC1S2 ATF6B FTH1 GLRX3 MAST2 TOM1L1 STAT2 ZNF226 WDR55 DDC SAMD1 CLRN3 CASP7 PPP1R35 CDK2AP2 TMEM41A INO80B GOLGA3 ARIH1 SAR1B TFDP2 KIF27 HLA-G ZNF16 HEPACAM2 ROR1 RPL19 CFB APH1B WDFY2 PGRMC1 TATDN3 HES1 CDK20 S100A10 ITGB4 LZTFL1 H2AC6 ZDHHC16 LRP10 CGGBP1 CPEB3 RAD9A CYB5R1 EMP1 CORO1C WDR37 PSMD11 HMCES TPT1 PPP3CC SYT7 BMS1 APBB1IP BCAT2 ABITRAM PRXL2A ANAPC10 ASIC1 AK2 PHLPP2 SLC18B1 ZBTB39 SRA1 ABHD5 PKIB ANKRD33 CNGA1 PPM1M EXOC1 PHF7 FOXO1 MIA3 EIF4G2 JUP ZFP36 ZNRD2 DCBLD2 FOXRED1 CEBPG FGGY QPCTL ARPC5 UTP11 LRRC37B YPEL5 CYP4B1 ITPK1 COQ3 TFCP2 ANXA13 ADD1 DDIT4 MT1A RTN4IP1 NR6A1 DUSP2 MUC20 FANCI NUTF2 LIPA RPS15 FAM3D CA9 ABCG2 TXNRD1 TBC1D23 MIDEAS PKP4 ARHGAP32 TMEM116 SDCBP ANKLE2 B3GALNT2 ACACA SRP19 KPNB1 BASP1 THNSL2 PCK2 LAMA5 CTH CDV3 MED6 RPAIN TCERG1 GHITM PLEKHA6 PABPC3 LIN9 TSPYL2 IL10RB PSMC4 NUP62 CDK18 ZNHIT3 FBXO31 S100A16 CAB39 TMEM160 PPP6R3 NDUFS2 SLCO4A1 PHACTR2 SMPDL3A S100A3 MCM6 TXNL1 COMT PSAP NFKBIB SLC44A3 RPS28 PLPP3 GJB1 GSTA2 EGR1 DDX18 ARL14 C2CD2 PAQR4 TMEM39A PFN4 PHLDA2 RCOR3 ING3 SLC8A2 MAGOH CNN3 EID1 BNIP3L NCAPD2 BHLHE40 ADAM8 SLC28A3 KRTCAP3 PSAT1 CHORDC1 PRSS3 MAP3K8 PALB2 RASL11A NOTCH1 MTLN ALDH7A1 FBXW2 CDC26 ZNF697 MAP4K2 DDX41 ZXDA GPT2 KLHL42 RPL26L1 TASP1 CSF2 KLF13 MEAF6 CCT5 SNTB2 BUB1 CALM1 IER2 MAP1LC3B CEBPD SGK1 SEC24C CTCF PARP12 EHD4 NR3C2 SAFB FANCL HNRNPDL RABEPK TMBIM1 RBM39 IDNK RDM1 NT5E RHOF MYADM RAB1A PIM3 ATP23 SKP2 DPY19L3 PRTFDC1 PSMA6 ABTB1 CALB2 MARCKSL1 UTP18 ZMYM5 EPN2 STK38 MATN2 LTF LAGE3 ERAP1 SERTAD1 BET1 HM13 MED27 TPPP3 USP30 SLC5A1 UAP1L1 TMEM140 PEPD PCLAF SLC25A3 MPZL3 SPRR1A ACADVL CEP55 ATP2A2 AGGF1 MANF ABTB2 LIMA1 RNF145 TPM3 PIP5K1B GMNN PODXL TUBB3 RPAP3 SNCAIP GDPGP1 CNOT3 MYH10 FOXA2 S100A11 GNPAT PICALM FAABTP HSP90B1 FBXL17 PIM2 SPRY1 HNF1B TMEM177 TXNDC15 EOLA2 LAMA3 TRAF5 ZNF202 DIABLO MAP3K11 EDEM2 TAOK3 NOSTRIN S100A14 MCF2L MCM3 EDN1 MYADML2 FAM111A AQP3 TAF13 SNU13 IFRD1 RAD23A ACAA1 PTGR1 SERPINB6 RRAS2 ALDH1A3 SMARCC2 STK11IP ECT2 PEX16 PRPF18 MAP2K1 ZBTB7C SIDT2 UBE3C MBOAT1 SSPN RPL22 MRPL55 GNAS EAF2 NTAN1 SMCO4 CEMIP LGALS3 ITGAV SLC66A3 TFIP11 CCND3 MERTK PPIG FCSK RPS25 AMZ2 CLEC2D ITM2C ERRFI1 TAPBPL UBASH3B DNAJC24 TMEM248 PAOX RHBDF2 EIF3M LGALS9 NLRX1 TIA1 VKORC1L1 NR4A2 TCEAL4 RALGAPA2 UAP1 COL6A5 RIOK1 NUDT14 YIPF3 IL13RA1 CORO2A CTDSPL STIL NME1 UBR4 CLMB ATF3 PDIA5 ATF5 GRB14 SLC52A3 INPP5E INO80C SPRR2D ST3GAL1 MYB IL23A SERPINI1 LRRC75B TMEM216 NECTIN3 HMGCS1 PIERCE1 BCL11B UBE2L3 SWAP70 ARSD ABCC4 SLC9A1 ATP6V0E2 PSMB10 NFKB2 GCHFR C17orf100 SSX2IP FGD3 PHF5A TUBA4A BIN1 PCDHGC3 TNIP1 SENP5 OSR1 APOH LRP5 NTN4 TM4SF19 CXCL10 PRSS1 OR5AS1 SLC16A3 DHDDS STAP2 HAX1 UCHL3 SMAD3 CEBPB ASCL2 IL22RA1 FCGRT VLDLR UBE2E1 MARVELD3 ATF6 FBXO4 NDUFAF7 INTS8 NAPA OTUD4 PTK7 RND1 MT1F OSBPL5 CD34 ARL6IP5 RBIS SLC41A3 MOB3B PDE4D ADIPOR1 RASGRP3 CDC37 PSMA5 EZR SESN2 MSH6 UQCRC2 ELOVL6 DSCC1 NAB1 ZNF184 ISCA1 ANO6 PSMB9 UXT PMM1 PDXDC1 PUSL1 BLVRB UBFD1 ADORA2B MTIF3 GATA2 FHDC1 SACK1H SMOX TM7SF2 SORL1 APOBEC3A SELENOW CD59 CYP3A7 EFCAB11 CRIP2 TRIB1 MYC CXCL1 WIPI1 CDK17 ARMC8 NUDT7 SRPRB CDK1 PSMD7 IRF6 HERPUD1 STX7 LAMB3 IRF3 PLLP SDC4 SH3YL1 DECR2 EGFR ECHDC2 DBNDD1 CBR1 SLC7A1 TTYH3 RNF4 MECOM STIM1 ZW10 TCAIM IDH1 PUM3 ABHD17A MTCH2 RNF144B COPB1 PLAC8 AXL FASTK ZNF8 RWDD2A EDF1 CD83 PRKAR1A SLC3A2 SQSTM1 KLK10 CMBL MACROD1 NUS1 SLC25A25 NUCB2 FLOT2 ABCF3 PPP1R14B POLR2D RPUSD3 STAT5A FN3KRP SH2B3 MOCOS FKBP11 HEATR1 RDH11 SLC27A2 FANCE GMPPB LMTK3 RELB IRF1 ANXA2 KIAA2013 ZNF680 NDRG2 TESC CLIC3 MND1 RMI1 ZNF565 SLC38A11 COXFA4L3 UROD SEPHS2 ZNF467 KARS1 CCNG1 TRMT5 ACSM3 INTS5 IQGAP2 CCDC106 WDSUB1 SOS1 DOCK1 KLHL25 BKGD RGS12 COA1 PRMT1 CENPF PGLYRP2 HILPDA VAV2 SELENOK ABCB6 BIRC5 SIAH2 CDHR5 TOMM34 TSPAN9 RAVER2 GK POLR3K PNN GNL3 WNT10A RPN1 TTC33 RPLP1 ADH1C SEC22B DDX5 DROSHA CHLSN ERLIN2 SSBP2 NR1H3 ARHGAP33 DYNC2I1 DHRS7 CAPN9 PHLDA1 ADSS2 COL12A1 IFT38 BOD1 TM4SF1 UNG PYROXD2 TSLIG1 GRAMD1A MIMS2 PDS5B MED10 SOBP CWC25 SMAP1 INPP5A PARL GCH1 CCRL2 TMEM50B SUMO2 CKMT1B SELENOI SLFN5 ENTPD7 CNTRL FOXP4 GART RHOC TJP2 WNK4 MX1 KPNA4 CCDC167 TRMT112 GOT1 DNAJA1 HMMR ANO9 SLC25A40 UBE4B GRIN1 FUCA1 NFKBIZ ERN2 RCAN1 VTI1B PTGS2 CARHSP1 ATP5PD XAF1 PSMA4 PLEK2 RPS23 THOC3 SH2D3A IL15RA CLDN1 LRRC1 CAMTA1 TMEM256 BLTP3A PHOSPHO2 MSRB2 PHRF1 WAC TWSG1 SMIM14 IQCC PIN4 RRM1 C5 PLEKHG1 SLC3A1 ANTKMT TSNARE1 MOGS BCL10 SLC29A4 NDUFS8 ALCAM ESCO1 IRS1 IER5 F5 GOLGA2 ANKRD36B CHAC1 CCNB2 HUS1 SGPP2 IFI16 CLIC4 PLCG2 CCNYL1 ZNF622 PLEKHM1 SLC38A1 ZCCHC10 NNT LARP4B LRIG1 HAT1 MED14 BCAR1 OR4K15 DSTYK RIIAD1 SLC10A7 HPS3 ZNF189 TBC1D17 IDE TMEM214 H1-2 MAPK3 CAPN13 EIF4A2 HID1 FARP1 SYAP1 VEGFB SPPL2A ETFRF1 RIN2 SNAP47 SPRR3 MRS2 KDELR2 TRIB2 CLCF1 RPH3AL PIWIL4 GATA6 LAP3 RDX MPPE1 CDH15 PLCD3 MAEA ARID3B SLC7A5 SHTN1 ACOT11 GPRC5A PRKCD PER2 YARS2 STRIP1 ARL6IP6 NUP205 FFAR4 MYOM3 EIF6 PFDN6 ENDOG FAM234A RBPMS2 MINDY3 RNF181 DCK PLAU UBE2L6 ACER2 IGFBPL1 SPAG5 CTHRC1 FAM162A SYNE4 ADAM17 SERPINF2 ABCF2 PARP14 GMEB2 MGST2 CD68 TBC1D7 MOAP1 RAB24 TMEM38B MGST1 STK17A WSB2 TRMT61A CERK CCNH TMEM208 UBAC1 NPC2 TCN1 SOWAHC KIF22 ZNF383 AFAP1L2 TRIM31 ENKD1 SP100 TRAM1 RPS26 NDUFAB1 GINS2 BCAS1 KBTBD11 GTPBP2 CCNC ZSCAN31 EOLA1 MRPL46 TMEM114 IFT43 CPAP PIK3CA MAP2 EXOSC7 VIPR1 SIRT5 ZYG11B OARD1 UBN2 UPF1 TAP2 RBM28 PPP1R10 PIN1 ANAPC13 GALK2 ARMCX6 BTG2 NOC4L ADPRS RAB11FIP1 RNPEP TP53BP1 FLOT1 MEIS2 CEP164 LOC728743 ESAM ATG5 SCMH1 CLEC3A RNF168 OAS1 SBNO1 CDK7 ATP9A ARHGDIB EFHD2 DNAJC5 DLD GPHRB MFF OCIAD2 TMEM14A PCGF6 FOXO3 PDLIM7 PITRM1 TTPAL PLBD1 DYRK4 CXADR RECQL4 MOB1B HSPA13 ACP3 PIEZO1 CCNO TIMM29 IRF7 PLK4 GPR108 CAT PDCD6IP MTFP1 SOX9 CSGALNACT2 CYP3A5 AATF SLC22A23 CDKN2B F3 FHL2 TSLIG3C P2RY2 ADGRG6 GSTK1 MIDN NCOA5 SNAPC4 SH3PXD2A RALGDS DNAJC12 PURA NABP1 DENND11 PSMC1 CKB RTCA KATNB1 POLR3GL IBA57 TEX30 PTPRB NFE2L1 HFE CENPW HSBP1 TFPI FAM149A MKRN2 H2BC5 MRPS9 PBK DEPP1 U2AF2 SPG11 TYMS HEY1 TMEM43 EFNA1 ANKRD11 EAPP RAP1GAP SERPINB1 PPP2CA HEBP1 CXCL6 TBC1D10A ANKRD37 ETV6 CDK19 PRPH TIFA CD9 MAP3K3 SUMF1 CKAP4 UBXN6 CHD7 ZNF324 SLC25A13 PDZK1 FOSB CASP6 SLC27A3 FSCN1 ACP2 IFI27 DYNC1I1 MRPL24 TYMP EPS8L3 PLIN2 WDR54 SLC17A9 PTPRT ADD3 LRRC20 ARHGEF3 TMED1 VASN CRAT CD99L2 DCXR TRIM61 CDIN1 PANX2 PHGR1 SCAF4 TRIM15 GCNT3 CASP4 NR2C2AP BTAF1 MTO1 DEPDC7 AGO2 ARID3A RBM34 FBXW8 CRACR2B YME1L1 PSME4 PRAMEF13 CFAP300 COMMD8 NKRF FGFR3 CASZ1 TIMM10B MPHOSPH10 HSD17B10 RDH10 CEACAM1 ZC3H12A KRT17 FGF9 BPHL SOCS4 NIPSNAP3A CENATAC RHNO1 ANXA3 ATAT1 SRP68 STAT1 SMU1 SPCS2 DUT PLPP1 GORASP2 FBP1 GRPEL2 UBE2D3 BCL3 CD82 ARHGAP27 TRAF3IP2 GSTO2 LTB ABCC1 HMGCS2 ARL4A AP1S2 DCP1A BICRAL PRKRA TMEM164 TERF2IP PLIN4 PTP4A3 TRAPPC4 POLR3B SCYL1 HOXC4 ANXA9 PIGA HS3ST1 LPCAT2 GMPPA MTMR11 ATF2 TOP2B COPG2 IRF9 LIPG UBE2I GCLM CAPRIN2 PIK3C2B TNFSF9 TBCD OXR1 TRPM4 PLSCR1 ZNF664 PPP2R1A UBL5 DENND5A JAK1 SLC37A4 PHIP ASF1B MBNL2 EPHA1 ZNF555 MLF2 GAD1 TMEM91 ECD ZNF460 MAP4K3 HYOU1 TMEM168 TFG UBQLN1 ITGB5 TMEM230 U2AF1 CASD1 THOC6 ANKRD29 PTPMT1 DYNLL2 NKAP HNRNPA1 IL17C LAMP3 CHST4 RRP12 PRSS22 NOS3 STAMBP PITX2 COPB2 PDXK RPA1 ZC3H15 CDC50B ILF2 CKS2 NMB FOXN3 IL17RB SIL1 SPAG1 ERP27 MNAT1 P3H2 PTPRO DPAGT1 CFTR TMT1B TMEM135 E2F2 TIMM8A BAZ1A HES5 AGRN NOA1 ILKAP GLMP RTRAF PROM2 THAP4 CHPF DHRS3 GMPR2 DDX60 WHR1 GLTP HMGN2 TSPAN14 PARM1 PPP2CB AQP5 TNFAIP8 AP3M2 TKT IL11RA MMEL1 KCNE5 SLC35B1 API5 SENP2 TBC1D2B AGTRAP MRAP2 SOCS7 FABP5 SLC35G2 EXOC4 KIAA0586 DOCK11 RIPOR1 AXIN1 PSMC2 HGS PCNA KLK3 PPP1R14D SLC39A8 ZDHHC1 KLHL29 ABHD4 FHIP2A FOXM1 C3orf52 WDFY1 KRT7 PSENEN GDF15 KLHL2 POLM SEC23IP FAM89B ANXA1 CPEB2 MT1X RABL6 HSCB TOMM40 IFNAR2 HOXA11 TLNRD1 RNF11 NMT2 MAP3K5 ARAF RMI2 AARSD1 ZDHHC14 HCFC1R1 MT1G GTPBP4 CRY1 TMEM62 EIF2B3 C5orf22 PEMT DEDD NASP CPEB4 SUPV3L1 SERPINA3 MTARC1 USP18 H2BC12 LIMS2 HMGB3 WWC1 DNAJC7 ETV5 JAK2 CDKN3 PCCA TAF5L CACNB3 DIS3L POLD1 RPS19BP1 SBK1 VBP1 WFDC2 RPL34 SQOR PPM1D CTSH CPNE8 NYAP2 SRBD1 CLDND1 CCND1 TRIM56 MLLT6 JADE2 ARFGAP1 CCDC15 MAPK1 LARP1B S100P FUT3 TOP2A ZNF329 QSOX2 MGMT OASL CDC7 PRP4K GADD45G STX1A CMTM4 PWP1 EIF2B5 REST PRKAG2 ECI1 MCM5 UBOX5 IGFLR1 STK40 TAMM41 GDA SEC14L1 SH3GL1 CALHM2 MOB3C NSUN2 SLC25A39 ZNF280C BSG VEGFA SEC31A ASB7 DNAL1 EFCAB14 OSGEPL1 CNOT9 EMP3 HOXB8 CRB3 SLC38A5 EPC2 HSD17B2 SLC7A6OS PCDHB14 XKR6 SRPK1 MSL2 POP7 PDSS1 UBXN2B UBE3D FAIM ANG TRPV6 WASHC5 ANKRA2 ERO1B PPM1H MEF2A DUSP11 UCP2 NYNRIN UTP14A ISG15 IFI35 ZNF800 MCUR1 IVNS1ABP CETN2 IL1B CFAP144 POU2F1 OSBPL10 CX3CL1 NR1D2 POLG2 UGT1A1 RUNX2 MDN1 TEDC2 NUP58 DDX49 ATF4 GON7 ACOX1 ELF3 DOLPP1 SLC7A6 FHOD1 NAA10 TTC39B ATP8B2 CD14 CLTC ITSN1 HSPB1 ADK LIAS NIPSNAP2 MON1B DISP1 CD200 EIF3B RBL2 ZPR1 RIPK2 NSUN6 BNIP2 TELO2 LRATD2 FEN1 DGCR8 NHSL3 LOXL4 INO80 PPP1R15A TNFAIP1 IFIT1 NCAPG2 ASPM FAM91A1 VPS26A RPF1 CNOT12 PDLIM5 MRPL44 GTF2B ANXA10 RORA C1orf50 CFD GPC4 ANXA11 HDDC3 NTSR1 RPL3 GABRB3 NSMCE4A PSD4 EIF4E MGAT1 RIOK2 ACSL1 MTURN STEAP1 SUMF2 FAM131A ANKRD9 GBP2 LAT2 ITPKA PAF1 RPS4X PGAP3 EXOSC1 TMED5 GFPT1 CAV1 CHN2 RHOQ CSTF1 ARF4 MCM7 FAM86B1 PTPRF ERMP1 ZNF165 THOC5 FKBP4 HIVEP1 ALG11 PHF2 MRPL42 BNIP1 NGRN CCL22 GRIP2 CIRSR PLA2G10 DRAM1 CLYBL HSD17B11 PIP4K2C JAG1 TRIM27 HIF1A KRR1 ZSWIM8 ZNF417 CCDC163 PRMT5 PDE3B IL32 PHKB TPBG IL1A HSDL1 GLE1 SLC7A7 NRARP POTEM ATG101 GPBP1L1 GSTA4 ZC3H12C DISC1 TMEM147 SGSH DSG2 DNAJC3 HBP1 MYO6 PDCD2L DUSP1 SLMAP CBY1 TUBA1A PLXNA1 ARHGAP42 XPOT SLC25A1 TNFAIP3 SPG21 YRDC TATDN2 TMEM41B HES6 ATP2B4 ZHX2 TMEM125 COA3 SURF6 ERBB2 ZNF69 PSMA1 KCTD3 PYCARD PIH1D1 LARP6 CLOCK BUB3 SLC30A6 MRRF TUBB8 SHFL SLC45A1 PSMD12 ADH1A CREB3L2 ANKRD35 VIL1 CSNK2B ZDHHC9 DNMT1 TSPAN8 IFITM1 FAM117B ANLN ZNF410 NSL1 TRIB3 POLR3G PIGW NDRG1 MED7 ITFG1 SMAD6 GLRX ZRSR2 GLO1 GET1 NICOL1 SOSTDC1 H4C8 MARCHF6 TIMELESS COG8 MXD4 CDK14 ATG14 UBR1 MSMO1 RND3 DENND2D EHD1 SLC44A2 CNOT8 TRIM16 COPE FTSJ1 PTPN2 CTSB PARP2 KIAA1671 CNOT10 OSGEP LITAF ZNFX1 MBIP SAMD10 ALOX5AP KPNA6 WRNIP1 SMIM11 CDKN2A VMA12 AQP11 PROX1 ZNF713 CYP2D6 PI4KB KITLG SAT2 DLGAP5 RIOK3 RNF167 ZDHHC2 DOLK RAB3IL1 ZNF280D NNMT POLL DCUN1D2 MYD88 ARRB1 HOPX SERPINE2 ZCCHC8 ZNF75D CLK1 DNAJB11 FRMD8 UHMK1 MYH9 LACTB TNFRSF21 KHDC4 CXCL8 TYW1B CRELD2 CA12 AKAP17A TMEM243 USP7 INF2 NUB1 PITPNB EMG1 WFS1 DNM1L NGEF SERPINB7 EIF4H CNBP LPIN1 PHTF2 PDZD8 ARL5B ADRM1 YEATS4 HGD IFNAR1 LTBP4 OPTN GPR37 ARID2 TGFB2 HSPA8 TSC22D3 UBALD1 NRM QSOX1 SELENOS TM4SF4 PPA1 THAP6 PACC1 BTBD2 BAIAP2 CHST14 STK10 CFAP69 CCNL1 SULT1A2 SRP54 DYRK3 GYG1 PHKA1 MPC1 EIF3D FAM174B PRPF19 GLCE GLRX2 CTNNB1 VGLL1 TMEM139 PHYH PPT1 GOLGA1 NFIX LUC7L SLC31A2 PFDN4 IGFBP4 NPC1 TMEM150A GALNT12 MCCC1 BBIP1 SYTL2 MPV17L2 SPIN4 BHLHE41 ZCCHC14 RWDD2B UBA5 MAFF FOS RBMX IL4R GRTP1 OLAH AKR1C2 WARS1 GALR2 SLC15A3 DUSP8 RAB35 TP53RK RERE PTPRH ESRP1 SVIL DLG5 SERPINB5 ANXA5 RNF148 TRIM33 ACO1 LYSMD2 SLC9A7 MSANTD3 MCRIP1 ANO10 KYNU GPX3 RNFT1 PABPN1L TBL1X UTY DDI2 CKAP5 TCN2 GGA2 TENT5A ASF1A ELMO3 FOXQ1 VCL PHF11 EIF3J SRSF2 SLC39A11 ESYT2 DEGS1 SPA17 FERRY3 B9D1 GLIS3 ACAA2
Column: jjaa022_suppl_supplementary_file_2.xlsx-IL1b_p_0_05-Unnamed_4
Caption: I IFN signature genes that encode antiviral and inflammatory mediators32,35 [Supplementary Figure 1B and **Supplementary File 3**]  Click here for additional data file

Paper: PMC7392169 (part 2 of 4)
